Paper: PMC6331425
Gene lists read by software from the paper's tables and supplementary files (Rummagene). Names were converted to human gene symbols, whatever the organism studied; row order is not kept.

Column: fonc-08-00636.nxml--Family_member
Caption: with opposing functions that either promote or inhibit apoptosis by interacting with one another (**1**)  Alterations in Bcl-2 family members in mouse models and human lymphomaPRO-APOPTOTICBIMPUMANOXABADBIDBIKBMFBAKBAXBOKANTI-APOPTOTICBCL-2BCL-XMCL-1A1/BFL-1BCL-W
Genes (11): BAD, BAK1, BAX, BBC3, BCL2L11, BCL2L2, BID, BIK, BMF, BOK, PMAIP1
